Paper: PMC7404197
Source: Rummagene, which extracts columns of genes from supplementary tables. Genes are given as human symbols even where the study used another organism, and not in the table's order.

Column: ijms-21-05135.nxml--Gene_Symbol
Caption: 5 min. The pellet was resuspended in 50 μL MCSB and the antibody mix (**Table 3**)  List of the antibodies used for mass cytometryCD19CD11bCD7CD66CD36CD163CD45CD11cCD14CD16CD38CD206CD33CD3HLA-DR
Genes (6): JUNB, JUND, CD33, FOS, ACTB, JUN

Column: ijms-21-05135.nxml--Target
Caption: 5 min. The pellet was resuspended in 50 μL MCSB and the antibody mix (**Table 3**)  List of the antibodies used for mass cytometryCD19CD11bCD7CD66CD36CD163CD45CD11cCD14CD16CD38CD206CD33CD3HLA-DR
Genes (9): CD163, PTPRC, CD14, CD33, MRC1, CD36, CD38, CD19, CD7
